Source: Rummagene, which extracts columns of genes from supplementary tables. Genes are given as human symbols even where the study used another organism, and not in the table's order.

Genes (128): NOMO1, ISM1, TLE6, PPP1R3F, HSD11B1L, FLCN, CACNB1, IKBKG, PPP1R9B, AHNAK2, INPP5J, UNC13A, NLRC3, WNT3, FAM156A, PIGS, SPINT2, HLCS, HDHD2, TMEM179, VPS33B, BAIAP3, CEP76, XBP1, CARMIL2, CCNE1, TANGO6, ZNF181, BCAS3, HACD3, ZNF28, HERC1, GNB5, PCBP3, GIT1, ATP2B3, NEUROD2, NBR1, DBP, KISS1R, TUBB4A, NIN, CCL3, RAB37, AR, ZNF549, TMX3, ZNF180, IER2, NECAB2, RNF113A, GGA3, DDA1, ZNF263, ASPG, ACTR5, ATCAY, TIGD7, ZNF229, HPRT1, CRHR1, ST8SIA5, NEFH, TENM1, GLG1, GPRASP3, KREMEN1, BLCAP, OSBP2, USB1, FLRT3, ZNF653, ZNF528, PTPRM, JOSD1, CHTF8, C1GALT1C1, PRPS2, PSMD7, GPRASP2, FGF22, MADCAM1, PARN, BOLA2, MAP7D2, SPTBN4, WDR4, CITED1, TOP1, DHDH, KCTD1, CA4, PRMT1, PNMA3, LRFN3, SMARCA1, N4BP1, RTN4RL1, SGSM1, SIM2, PORCN, NAPA, OR2C1, USP10, SNAP25, MAGED2, SIRPA, SLC2A11, PVR, CYP1A1, ATP6V0A1, SHD, ARMCX5, KCNAB3, DIAPH2, B9D2, KCTD17, HAPSTR1, NOL4, SPATC1L, NMT1, KCNQ2, FGF14, ALKBH5, IL11, PCP4, AZU1, SYN1
Column: elife-70779-fig8-data2.xlsx-Raw_enrichment_results-Unnamed_1583
Caption: of the adjusted p-value of each term. See also Figure 8—source data 1 and **Figure 8—source data 2**  Enrichment results of the genes in the consensus module (colored ‘turquoise’)

Genes (126): DNAL4, DYRK1A, CBLN1, PCNT, DOK6, NDUFAF5, MIEF2, ATP1A3, SLC6A4, MAPRE2, AP1B1, UTP4, XYLT2, PABPC1L2B, ZNF30, UNKL, HDHD2, ARL4D, SYNE4, MAPT, STAC2, PRDM15, GRIA3, FUT1, RPRML, CATSPERG, STK35, U2AF1, ZNRF1, PCDH19, ABHD12B, PPP1R16B, BEX1, TEX30, EIF1AX, MAP2K1, ISM1, RRN3, COASY, MMP15, OCRL, OR2C1, SLC38A8, CACNA1A, MED16, USP27X, RASL10A, DRG1, TRAPPC2, GPRASP2, ACBD4, ZNF416, ZNF180, MYO5A, ZNF441, ALDOC, ZNF468, HLCS, ZNF174, LONP1, LMAN1L, CTIF, DPH1, TMEM179, SULT1A4, NNAT, PGAP3, CDH2, PVR, CBARP, GTPBP3, TIGD7, TMEM255A, TSHZ3, EEF1A2, ZNF534, NMRK2, ALOXE3, GRIN2A, PNMA6A, HAS3, PCSK2, SSTR3, THOC5, TLE5, FSD1, GPR173, LTBP4, GLG1, PJA1, LHB, CPT1C, SEH1L, GRB2, MCOLN1, MED9, FADS6, HCN2, SV2B, PARD6A, SLX4, PNCK, PTPRT, DKC1, PALM, MAP1S, CEP170B, CSNK1G1, UBE2S, TOMM40, DHRS11, DCAF12L2, APPBP2, JAG2, ZNF541, RAB12, ELK1, GRK3, EBP, PABIR2, METTL2A, NOMO1, TRO, COL6A1, ADORA2A, KIAA0513
Column: elife-70779-fig8-data2.xlsx-Raw_enrichment_results-Unnamed_1584
Caption: of the adjusted p-value of each term. See also Figure 8—source data 1 and **Figure 8—source data 2**  Enrichment results of the genes in the consensus module (colored ‘turquoise’)

Genes (127): ZNF28, GSE1, NPIPB12, TVP23B, DYRK1A, EFNB2, NUDT14, KCTD2, TRIM9, NEFH, CFAP20, TOMM40, PSMD3, INSL3, TMEM143, ZWILCH, ZSWIM4, FLOT2, R3HDM4, DUSP3, MACROD2, KCNJ6, ZIK1, VSTM2L, ZFP1, RRP1B, PABPC1L2A, BFSP1, HES7, SEZ6L, XIAP, GFOD2, POLRMT, RAB40A, MRM1, ST8SIA2, MTCL1, MPP1, SMARCA1, GRIK5, PIF1, PNMA6F, ATF7IP2, MOSPD1, CLCN7, RNMT, EFNA2, ZNF174, LIN7B, DYM, ULK3, TASP1, ZNRF1, FTCD, CEP170B, MLLT1, MISP, EIF4ENIF1, CBLN2, CSTF2, KPNB1, ZNF597, NPTXR, EEF2, ZNF69, MLX, TULP2, UTP14A, AHNAK2, SACK1D, AP2A1, CNKSR2, LRRC37A, TBC1D25, NF1, ARPP19, OR2C1, RAB9B, STMN3, PDZD4, CLCN5, FXYD7, ZNF628, CAMSAP3, TMC2, TFF3, TLK2, CLTRN, PDXDC1, ZNF630, ELFN2, AP1B1, NIP7, SRSF6, SGSM2, ZNF845, B4GALT6, GGN, CTIF, NUMBL, PPP1R37, EPN3, USP51, NIPSNAP1, NPIPA5, CHTF8, TSPYL2, GPRASP3, NALF2, ANKRD27, PVR, INO80C, UNC13A, GRIA3, EVPL, HEXIM1, UPB1, HEATR3, TRAP1, FBXL20, MPND, IL17RA, RAI1, BCAS3, GNA11, CLIP3, MBTPS1
Column: elife-70779-fig8-data2.xlsx-Raw_enrichment_results-Unnamed_1585
Caption: of the adjusted p-value of each term. See also Figure 8—source data 1 and **Figure 8—source data 2**  Enrichment results of the genes in the consensus module (colored ‘turquoise’)

Genes (128): RALBP1, ASPHD2, GSPT2, TEKT5, NDUFAF5, BFSP1, DHDH, MTFMT, TENM1, XIAP, EGLN2, ATP2B3, MAP1S, C19orf73, MYZAP, TANC2, TRMT2B, TTI1, BTBD6, DUSP14, RAB9B, ZNF574, UBQLN2, RTL8B, DLG3, ADAT1, BMERB1, FTSJ1, OCRL, PCSK1N, CBARP, SLC39A6, KCNN1, FAM219B, ZCCHC18, CBX6, IQSEC2, ZNF529, DYM, ZNF878, NSF, PALM3, GAREM1, SYNGR4, THAP11, TOP1, ADCY9, TMEM121B, ARHGAP36, IFT38, PDXK, PCP4, TOM1L2, ZBTB7A, MAZ, TCEAL1, APC2, DMKN, VAMP2, TERF2, NKPD1, TOX2, KLHL34, NAP1L2, LCTL, SLC37A1, BRCC3, POLR3F, RETREG3, METTL2A, JAG2, ARMC7, ZNF512B, AHNAK2, CACNA1G, UBXN6, TOMM40, UNC13C, LIPG, TBKBP1, SACK1G, PRR14L, TDRD12, HSDL1, MSL1, MNT, TFF3, ZNF468, ZNF519, CLPTM1, DHRS13, C16orf95, HEXIM2, ATP6AP1, HDAC5, CELF5, NALF1, SGSM1, NETO1, UTP4, CCDC106, GNG2, LRRC37B, MAPK8IP3, ZFP1, NEUROD2, SLC25A41, NF2, NOP56, PDXP, CLEC4G, MYADM, ZNF530, ZNF597, NIPSNAP1, AP1S2, SPATC1L, TOX3, GALR2, FGF22, CSNK2A2, RYR1, KCNC3, R3HDM4, NEFH, FAM174B, PLPPR3, ZNF174
Column: elife-70779-fig8-data2.xlsx-Raw_enrichment_results-Unnamed_1586
Caption: of the adjusted p-value of each term. See also Figure 8—source data 1 and **Figure 8—source data 2**  Enrichment results of the genes in the consensus module (colored ‘turquoise’)

Genes (127): SLC25A23, SPIN2B, ZNF331, KISS1R, TVP23A, SMPX, AZU1, EFNA2, SP6, IFT38, SEMA6B, TBC1D3L, INSL3, BLOC1S3, PRPSAP1, PLK5, SLC37A1, FMNL1, GINS3, NIP7, SYAP1, FAHD1, TUBG1, DEDD2, GRIN2D, ZNF597, FZR1, PRKCG, AAGAB, B9D1, GDI1, CRIP2, PNCK, ABCC1, ZNF407, SMARCA1, ADAD2, RPP25, MOCOS, PRR36, ADAT1, CLPTM1, SAMD10, WNK3, WDR4, B9D2, JAG2, RAB39B, SEZ6, MYO5B, RADX, LIPG, FAAP24, RPGRIP1L, NIPSNAP1, VAPA, FBXO31, JPT1, RAPGEFL1, GRK3, GARIN5A, FITM2, PRKACA, LRRC28, PGAP3, CABP7, TLK2, DCAF12L2, CA10, DEPDC5, TIMM8A, GCAT, PRRT2, NOL4, PEX26, ZNF551, ANKRD24, RINL, ZNF563, RTL8C, ZMYM3, CORO7, TRPM2, MAGED1, MAST3, ESCO1, VAT1L, PROSER3, PALM, CYB561, RAB9B, TXNDC16, PTPRT, EPN1, PPFIA3, SLC16A2, ALDH1A2, MYZAP, RHOT1, PRDM15, KAT14, NLRC3, LHB, SLC35A2, NOB1, MN1, XPNPEP2, GID4, WNT3, GEMIN7, RAP1GAP2, PFAS, SLC32A1, CBX7, NF2, LIG4, EDC4, ZNF382, PDCD7, MACROD2, HROB, SEC23B, STK26, RNF128, PORCN, NUDT14, PTPRA
Column: elife-70779-fig8-data2.xlsx-Raw_enrichment_results-Unnamed_1587
Caption: of the adjusted p-value of each term. See also Figure 8—source data 1 and **Figure 8—source data 2**  Enrichment results of the genes in the consensus module (colored ‘turquoise’)

Genes (126): UBL4A, ZCCHC18, EXOC3L2, PITPNB, GEMIN7, ZNF526, FHOD3, FAM156A, DNAJA3, ACTR5, MYADM, VAT1L, NLRC3, MYO5B, DGCR6, SHD, PTGR3, WDR88, ASPDH, JPH3, KCNN1, MBOAT7, C15orf61, CDIPT, SLC17A7, RTL5, LYSMD4, ACE, TANC2, TGFBR3L, ATP1A3, POLR2E, TMEM191B, FTO, RBBP7, UTP14A, MBD1, TIMM50, GPR179, RNF112, KCNK15, SRSF6, SYNGR1, MEAK7, FGD1, SMARCA1, GPC3, GLA, SEZ6L, NOMO3, MAP3K14, GPR137C, PKNOX1, AMER1, TIPE1, SMIM10L2B, MAPRE2, HACD3, CDYL2, TFF3, PIP5K1C, GIT1, OPRL1, RNF215, MED16, P2RX5, SLX4, YWHAH, UBE2O, TERF2, SCAMP5, CABP7, PDZD4, RHBDL3, EXOSC6, LZTS3, FBXW9, PWWP3A, AZU1, MBTPS2, CYTH2, TUBG2, ALDH1A2, KIRREL2, TBC1D25, SLC35D4, LIN7B, IRS2, IFT38, RMI2, DDX28, TMLHE, NDRG4, NAPG, RPRML, GALR3, MISP, GGA3, ADGRL1, OTUD5, RLIM, ASB16, DRG2, TOM1L1, TBC1D8B, SLC24A3, FLRT3, REXO1, RANGRF, BTBD6, CDC6, POLR3F, ZNF567, MEIOB, NF2, PPP1R37, TEDC1, SUMO3, NUDT14, ZNF154, RAB3A, LIPC, ZSCAN5B, MSL1, CRB3, PNPO
Column: elife-70779-fig8-data2.xlsx-Raw_enrichment_results-Unnamed_1588
Caption: of the adjusted p-value of each term. See also Figure 8—source data 1 and **Figure 8—source data 2**  Enrichment results of the genes in the consensus module (colored ‘turquoise’)

Genes (128): SCAF1, PLPPR3, CERS3, CES5A, USP10, CRHR1, HPRT1, LILRB5, CDIP1, NAA20, TOX2, SEC14L6, HAP1, GRB2, DGCR6, REPS2, CABP7, EID2B, NEXMIF, CDYL2, SYNGR3, ZNF671, AKAP8, KLF16, ZNF829, RMC1, LRFN3, SYN3, XPNPEP2, NOB1, SLC39A6, NDEL1, GRIPAP1, RIMS4, CRIP2, CACNG7, PLK5, LRP3, CCDC157, CLTCL1, RNF128, SPRY3, TRAP1, BTBD6, FBXO22, GALR1, CYB561, ASB12, TINCR, SEC23B, GOT2, CORO6, SOCS7, CELF4, FSD1, SEZ6L2, GNPNAT1, RORA, G6PD, PTCHD1, GSK3A, MAGED2, MAP2K1, TJP3, CBARP, ZNF574, NLRC3, MGAT3, NFE2L1, PDE4C, SMIM10L2A, ESRP2, FRMPD3, RAPGEFL1, CITED1, LIPC, RBBP9, CCR10, KLHDC4, WDR13, SKA1, DDRGK1, TNPO2, MAP2K5, GPR173, RFPL2, KCNH6, U2AF1, SNN, MARK4, LMTK3, PPP1R37, LRRC4B, SLC37A1, C17orf75, CYGB, SNAPC2, SLX4, COX11, ARMCX1, MYO15A, CENPN, NIPA2, TUBB4A, DNASE1L1, SLC25A14, LOC102724200, ARHGEF7, ADARB1, XBP1, PITPNB, SLC47A1, MAST3, NKPD1, PRPS1, C19orf73, PPP1R16B, ARHGAP36, CAMKK1, MBD1, ZSCAN5A, GNAL, KPNB1, TMUB2, ANKRD54, MED16, R3HDM4, AARS1
Column: elife-70779-fig8-data2.xlsx-Raw_enrichment_results-Unnamed_1589
Caption: of the adjusted p-value of each term. See also Figure 8—source data 1 and **Figure 8—source data 2**  Enrichment results of the genes in the consensus module (colored ‘turquoise’)

Genes (127): RORA, SULT2B1, PLA2G15, DGCR2, DCC, KCNG2, PPFIA3, ARMCX3, JMJD6, GPI, MAGEE1, USP51, EFNA2, SLC24A3, ATP6AP1, NPIPA9, UTP14A, TOP1, RUNDC3A, SYN3, CSNK1G2, SAFB, SKA1, TEDC1, REXO1, MYH10, TBKBP1, FITM2, ZFY, HLF, SEC23B, NTHL1, ZNF875, KISS1R, PABPC1L2B, TUBGCP5, ALKBH5, PCSK1N, CIC, MATK, RNF215, KIAA0513, TFE3, MIEF1, AZU1, PRMT1, EIF2S3, IL34, SPPL2C, ZNF582, WIZ, ZC4H2, IKBKG, KREMEN1, TLN2, SLC35E4, CTXN1, ASB7, SLC6A4, ACE, CFAP61, TSC22D3, ATP2A3, LENG9, TEX29, LOC102724594, AKAP10, CCDC47, PABIR2, CDH8, UBE2Z, SYT3, PRPS1, MOCOS, EXOSC6, ACSL4, SSBP4, PCBP3, BMP4, CMIP, CTU2, EPOP, GNAO1, DEDD2, AFG3L2, ADCY9, SLC16A8, ZWILCH, MPND, YWHAB, TXNDC11, BLOC1S3, NRG4, EVPL, NHS, CNTNAP1, CRIP2, TSPYL2, FGF13, CACNG8, WIPF2, STK26, RAB3A, NPIPA7, LARGE1, ZNF814, PSMD11, KCTD13, SYNE4, RTBDN, MGRN1, ERCC2, RRP1B, R3HDM4, TRAP1, MCOLN1, SLX4, KLHL10, CENPN, DNAAF9, PSMC4, SKOR1, SEPTIN5, WDR4, RIT2, ANKRD29, ARHGAP36
Column: elife-70779-fig8-data2.xlsx-Raw_enrichment_results-Unnamed_1590
Caption: of the adjusted p-value of each term. See also Figure 8—source data 1 and **Figure 8—source data 2**  Enrichment results of the genes in the consensus module (colored ‘turquoise’)

Genes (122): OSBP2, VAC14, EXOC3L2, PAK3, UBQLN2, PDK3, TSC22D3, NF1, ADCY9, RAI2, CAMSAP3, CORO2B, SPHK2, PKNOX1, CORO7, RASL10A, TPM1, FHOD3, CDT1, DKC1, ELL, MAPT, PAFAH1B3, PDCD2L, ACSL4, POLR1G, SHANK1, RTL10, PLK5, MED16, SLC35A2, RBM11, POLR2E, PVALB, KLF16, CDKN3, HSD11B1L, NIPA2, PHOSPHO1, UBXN6, MRPL10, TRAP1, MAGEL2, KISS1R, AP2A1, MCF2, AARS1, ZNF667, BECN1, GDI1, BTBD2, NAA20, COL6A1, AP1M1, TOMM34, CCDC120, SCAF1, ATRX, PABPC1L2A, DCC, ARMCX2, MMD, SLC25A14, USP22, PTPRT, ZC3H12B, SYT4, HS6ST2, MBOAT7, CMTM1, CDC6, RCVRN, SOX1, MEIOC, KCNH6, ZFR2, ZNF526, WNK3, CLTCL1, CEP76, TTC39C, ZNF546, CDH13, ACLY, CLIP3, RTL8C, ATRN, TMEM266, MIEF2, MBD2, PIP4K2B, ZNF570, GSE1, GLYR1, PDXK, GH1, TOM1, DOC2A, SEC14L4, GALR2, SLC7A6, ELAVL1, ZSCAN1, PKIG, TEDC1, MAST1, TM2D3, GPC3, AMFR, NLRP2, MFSD11, ZC3H7A, INSM1, NPIPA9, CDK5R1, AAGAB, CACNA1I, PDE4C, UBE2G1, SLC66A2, PKD1, BAIAP2L2
Column: elife-70779-fig8-data2.xlsx-Raw_enrichment_results-Unnamed_1591
Caption: of the adjusted p-value of each term. See also Figure 8—source data 1 and **Figure 8—source data 2**  Enrichment results of the genes in the consensus module (colored ‘turquoise’)

Genes (124): MAGED2, ADSL, PJA1, NEXMIF, ZNF521, UBL4A, SLC35E4, ZNF529, DDX3Y, NAGPA, FARSA, ZNF540, SEC14L6, PIM2, REX1BD, PRR19, KCNS1, CORO7, RASD2, GATD3, FTCD, REXO1, CA7, NIPA2, NAPB, TVP23B, RSL1D1, LANCL3, GAS7, DBP, CA12, SEPTIN5, SEMA6B, LASP1, CALB2, ADCY9, RNF157, SETBP1, SSBP4, SPIN3, NUDT21, ARVCF, SCN4A, SEH1L, AP1B1, NDN, U2AF1, CCDC47, NOG, RBFA, SMIM10L2B, ARHGDIG, SRSF6, TLCD3B, ST8SIA3, R3HDM4, GP6, LENG9, SCML2, KCNJ12, AP3D1, ZNF181, WDR45, KCNK15, HPRT1, PRR36, BEX1, ZSCAN18, TUBGCP5, NRIP1, DNAJA3, INSM1, F7, GPC3, PTGES3L, GCH1, CELF4, TMEM184B, DCX, FOSB, ACSL4, ZFP28, PRMT7, LONP1, PEAK1, KCTD17, CBFA2T3, RPS6KA6, KLK5, C15orf61, C16orf95, ADAMTS10, DRG1, DBF4B, ADISSP, NXPH3, RAB26, ASIC2, NECAB2, VAC14, ZNF780A, ZNF385C, MARK4, CSNK1G2, GDE1, MGAT5B, CFAP61, SP6, KRT23, STK26, ATCAY, MBD2, LRRC37B, LRRC37A, PAK3, ATF5, CBARP, POLR2E, PRMT1, GSK3A, LDOC1, SPNS2, MPP1, EPS15L1
Column: elife-70779-fig8-data2.xlsx-Raw_enrichment_results-Unnamed_1592
Caption: of the adjusted p-value of each term. See also Figure 8—source data 1 and **Figure 8—source data 2**  Enrichment results of the genes in the consensus module (colored ‘turquoise’)

Genes (127): CBARP, SYNDIG1, HERC1, WDHD1, NEFH, MBTPS1, TRO, PCNT, SCO1, KCNJ4, ELL, SPOP, JSRP1, CIC, PIN1, TUBGCP5, RDH13, NOS2, EIF4ENIF1, RRAD, CALR, MAGEE1, ARK2C, DNAJA3, ZNF778, NAPB, SSTR3, OTUD5, MAP2K5, HAP1, ZNF30, SPIN2B, AIRE, ERCC2, NMRK2, SIPA1L3, NLRP2, KLHL26, MAPK3, LRRC37A3, SLC35E4, CDC25B, MAP3K10, FBXO31, RHOT1, XK, TK1, RIT2, LRRC37A2, PABIR2, RRP1B, KCNH4, SCN4A, HTR2C, PNPO, ZNF470, FOSB, RNMT, HS6ST2, IL13RA2, KLF16, TMSB4Y, SMPD3, BRCC3, ZNF329, DGKE, ZNF473, ADNP2, LASP1NB, MLLT1, ST13, RAB27B, CACNA1F, TMEM38A, PGAP6, PRPSAP1, INSM1, FUT1, RUNDC1, HPRT1, USP25, L3MBTL1, SACK1G, ADAM11, CORO7, OSBP2, NALF2, RAB40A, TIPE1, KISS1R, PHLPP2, SMIM10L2A, EFNA2, PAK3, GSPT1, GLCE, THUMPD1, DKC1, ADPRHL1, ZNF382, CDKL5, PIGT, RBFOX2, RIMS4, GNB1L, OGFOD1, SLC38A8, NEDD4L, AP2A1, CDIP1, TMEM132E, TMEM145, CALB2, CASKIN1, ZNF711, KLK7, IDH3A, ALOX15, SNRPN, TANGO2, BTBD2, AFF2, TGFBR3L, MAGEL2, RTN2, ALG1, TAF4B
Column: elife-70779-fig8-data2.xlsx-Raw_enrichment_results-Unnamed_1593
Caption: of the adjusted p-value of each term. See also Figure 8—source data 1 and **Figure 8—source data 2**  Enrichment results of the genes in the consensus module (colored ‘turquoise’)

Genes (129): CSNK1G1, PWWP3A, C2CD4C, TTC9B, RTL10, BRCC3, ZC3H7B, SHFL, METTL22, B9D1, MEGF8, ZFY, NDN, EIF4ENIF1, REX1BD, NAP1L3, MOSPD1, DCUN1D2, IL17RA, ZFP90, CPNE7, RTN2, TULP2, ARL17A, ADPRM, LINGO3, DNAL4, TOX2, SUMO3, KIF23, GPC3, CSNK1G2, PTPRS, ZNF48, ST8SIA3, PANK2, KCNC3, FAM117A, RHBDL3, PAFAH1B3, SNURF, VAT1, SLC9A6, HSDL1, RTN4R, ZNF567, NLK, DYNLT3, FBXO34, SKOR1, NCAM2, OPA3, RAD23A, SMIM17, DPF1, NLGN4Y, RGS9, NMT1, POLR1G, SNAPC2, CRTC1, POLR2E, ZNF519, JPH3, PPP1R3F, OSBP2, ATRX, MAGEL2, PHLPP2, TCEAL1, PPEF1, MAGEH1, CFAP410, REXO5, ZXDB, PLXDC1, AKAP1, SLC25A41, PDXP, PISD, PLK5, MLST8, FOXRED2, KCNH4, ZNF473, DNAJA3, DLG3, SYNDIG1, APMAP, TIMP2, PPP1R12C, DNAJA4, SHISA9, KLK10, PABIR2, NFE2L1, CTSA, IL13RA2, ZNF821, GP6, THOC5, PDXK, MBTPS1, KCTD1, TMEM185A, ZNF544, CDIP1, ATP6V0A1, YWHAB, AP3D1, LIG3, DCX, UBE2O, RAB11FIP3, KCND1, MGRN1, FXYD7, SETBP1, ST8SIA5, LDAF1, NUP93, ZBTB7A, NAPB, CES3, GLTPD2, SIN3B, GRP, LRRC37A3, KLHL13
Column: elife-70779-fig8-data2.xlsx-Raw_enrichment_results-Unnamed_1594
Caption: of the adjusted p-value of each term. See also Figure 8—source data 1 and **Figure 8—source data 2**  Enrichment results of the genes in the consensus module (colored ‘turquoise’)

Genes (127): RPS6KA6, SYT5, SMIM10L2B, ATP6V0A1, ZFY, DMKN, ZGLP1, KDM5D, MAP2K4, ZNF335, RADX, USP27X, APP, APC2, SPINT2, CNFN, OPA3, UBE2Z, RAD51D, CACNG2, TEF, PIF1, ABAT, GABRB3, PRR19, CDIP1, SLC35F4, NSF, COASY, MOSPD1, PIGQ, CDH3, KLHDC4, SLC25A23, LHB, C17orf75, PISD, ARVCF, ZNF835, LDAF1, KAT7, ZNF74, ESCO1, SLX9, CD99L2, FAM133A, TOMM34, ADAD2, RGS9, NBR1, GATD3, SPATA2L, LDOC1, ACBD4, CTXN1, GRIPAP1, CRABP1, TSPAN7, ZNF821, HSDL1, SLC9A5, CORO2B, EPX, TMPRSS9, KCNC3, TRPC5, ARL2BP, CYGB, IER2, CDH2, CACNB1, REXO1, GAS6, PDHA1, RNF24, QPCTL, MRTFB, ARK2N, RDH13, GCAT, SYNDIG1, WDR44, LRRC49, NDN, NPTXR, CTIF, LINGO3, AP3D1, SLC47A1, MGRN1, CBARP, ENTPD6, GARIN5A, SNRPN, ZNF689, OCEL1, USP51, ERVK3-1, IGLON5, RTL8B, CRYM, NEDD4L, GDAP1L1, SHC2, TRPM2, PEX26, RNF152, CREB3L3, PSMD7, TMEM97, INPP5J, MINK1, GLYR1, CANT1, ZNF829, CACNG5, ZMYM3, FOSB, APMAP, HOMER3, NF2, CCNP, ASB12, PRR14L, TMEM59L, SAFB, PGP
Column: elife-70779-fig8-data2.xlsx-Raw_enrichment_results-Unnamed_1595
Caption: of the adjusted p-value of each term. See also Figure 8—source data 1 and **Figure 8—source data 2**  Enrichment results of the genes in the consensus module (colored ‘turquoise’)

Genes (122): COASY, EFNA2, AIRE, ARMC6, CABP7, SYT5, ADAMTS5, RMC1, CHAMP1, RAB40C, ADAD2, FAAH2, ADRA1D, PSMD11, SUMO3, KLHL13, MEGF8, DRG1, CRYM, CSDC2, UPK1A, RTL8B, GNG7, CACNA1A, MLX, NAGPA, TFE3, CTU2, ELAVL1, BABAM1, ZC4H2, KCNS1, ARK2C, THAP10, VSIG10L, ZCCHC12, ADARB1, GLG1, STAC2, PLK5, FANCA, FITM2, ANKRD54, NLE1, RNPS1, PNMA3, TSPOAP1, PPP6R1, CATSPERG, CLCN5, TMEM186, DMWD, C17orf107, ANKRD24, TNFRSF11A, DEPDC5, DYM, QPCTL, FDX2, LIN7B, SLC12A5, ARHGAP44, ZNF585A, KLHL22, CRB3, GRP, PDZD9, PSMD7, MADCAM1, DIAPH2, SNRPN, ENTPD6, ATP6V0D1, ZNF711, MAGEC3, PARN, AKAP10, ARL4D, JSRP1, KCTD17, KLF16, PHLDB3, SH3KBP1, TANGO2, B4GALT6, ASPDH, MFSD11, NONO, HSD11B1L, MTFMT, CACNG4, HEXIM1, ITGA3, WNT3, RNF128, PLD3, MGRN1, ARMH4, RTN2, GARIN5A, SNURF, PHOSPHO1, KLHL26, ATP6AP2, CHRNA5, CFAP119, PDCD7, PEG3, CBX8, TANGO6, VMA12, MEAK7, GABRA5, TMEM191B, SMIM10L2A, GLYR1, CX3CL1, APMAP, ZNF584, PYGB, CACNG5, CBX6
Column: elife-70779-fig8-data2.xlsx-Raw_enrichment_results-Unnamed_1596
Caption: of the adjusted p-value of each term. See also Figure 8—source data 1 and **Figure 8—source data 2**  Enrichment results of the genes in the consensus module (colored ‘turquoise’)

Genes (125): LINGO3, SLITRK4, USP22, ZNF749, GINS1, CBX7, SYS1, LIPG, DACT1, SHD, CIAPIN1, SPRED3, TMSB4Y, CNFN, SLC25A42, ZC3H12B, BRSK1, PGRMC1, PISD, CRTC1, MEI1, PPP6R1, CACNG1, CDK5R1, CDKN2D, CTCF, PDCD7, HAS1, LRRC4B, CCDC120, REXO1, HCN2, SPIRE2, PCBP3, PNMA6A, CAMTA2, SLC9A6, DGCR6, PRNP, NAGPA, PCDH19, PMM2, NR2E3, ASPDH, PWWP3A, CHRNA3, PPFIA3, DDA1, CCDC157, FBXL19, TBC1D8B, DMWD, FBXL20, PI4KA, WDR44, SSTR3, GLYR1, CDH22, EEF2K, CILP, RHBDL1, WFDC1, EIF3L, HAS3, HIPK4, GAREM1, CBX4, YWHAH, TTPAL, USP10, DIRAS1, ZNRF1, CASK, APC2, NXPH3, MGAT5B, ADAMTS10, MLX, GABRB3, ANKRD29, NKRF, CCDC188, HEMK2, ALG1, CITED1, MAP7D2, RTL8C, SARM1, PDZD9, ZXDB, RASL10B, HEXIM2, ZNF875, MYPOP, GLG1, ELAC2, CACNG4, PYGB, PROSER3, TTC5, ZNF575, OPA3, ABCA3, RETREG3, NUDT10, PALM3, LONP1, CHM, NOMO1, GABRG3, SNURF, TUBB4A, MTMR4, RNF152, SLX9, DUSP3, RPRML, CDT1, PDK2, CSNK1G2, GLCE, HDHD2, CDH7, CFAP410, ZNF132
Column: elife-70779-fig8-data2.xlsx-Raw_enrichment_results-Unnamed_1597
Caption: of the adjusted p-value of each term. See also Figure 8—source data 1 and **Figure 8—source data 2**  Enrichment results of the genes in the consensus module (colored ‘turquoise’)

Genes (125): PHLDB3, GABRA5, ZNF569, PRPS1, ZFP1, TK1, HOMER3, POLRMT, THOP1, STX1B, SMIM10L2B, ZNF772, STEEP1, PDXDC1, PGRMC1, TMEM132E, EEF2K, TCF25, POLR3E, NOVA2, EIF1AX, AP3D1, LRRC4B, ELFN2, FSD1, PRKACA, SYNGR1, SUMO3, TUBG1, CILP, NPHS1, KIF23, RFPL2, RYR1, MYPOP, ADARB1, IL11, ZNRF1, MPP3, NUDT11, BORCS8, SYN3, GINS1, SPOP, COL6A1, ZFP3, TNFRSF11A, TBC1D16, SLC17A7, RWDD2B, ASXL3, APBA2, SHANK1, FMNL1, PNMA6F, WDR24, MEAK7, WFDC2, RETREG3, RBFOX1, KRABD4, MAGIX, KCNJ12, PARP2, GTPBP3, COX10, ASB12, ZNF615, PLK5, MLLT1, NEUROD2, DAAM1, ZNF562, SPTBN4, NPEPPS, AR, TMPRSS9, ZNF778, ALG1, LDOC1, CTIF, KLF16, CACNG1, SLC23A2, RASGRF1, DIAPH2, CHTF8, NAGPA, CARMIL2, SAMD14, PSMD12, SERPIND1, KIAA0513, USP7, FGF13, DGCR2, DEPDC5, RTN4R, TTC39C, RNF215, TP53RK, CARM1, NANP, AFF2, POLR2C, TMX3, IRGQ, QPCTL, SEPTIN6, SLC16A8, XKR7, SENP8, ZNF324B, PABPC1L2B, GGNBP2, KCNK15, MYO5B, GABRB3, TNFSF9, APC2, HACD3, TNFRSF13C, PPM1E, CCNF, TRMT2B
Column: elife-70779-fig8-data2.xlsx-Raw_enrichment_results-Unnamed_1598
Caption: of the adjusted p-value of each term. See also Figure 8—source data 1 and **Figure 8—source data 2**  Enrichment results of the genes in the consensus module (colored ‘turquoise’)

Genes (125): MPND, MAP2K1, ZNF668, DMWD, LDOC1, FTCD, RIMS4, MC1R, MAGEC3, NCAN, SEC14L4, MAP3K14, PABPC1L2A, SCAF1, TUBG1, UNC119, PPP2R1A, TM9SF4, PGAP3, SULF2, UBE2S, CNKSR2, PPP1R9B, LARGE1, SLX9, KLHL33, ZNF416, POLR3E, CABYR, PIN1, ZNF324, MBD1, TMED3, NANP, MCOLN1, CDR2, CCT8, GABRA5, CSNK1G2, TMX3, RNF113A, REXO1, FAM117A, ZFP92, LRFN3, UTP4, DOK4, NOVA2, HNRNPL, SMIM10L2A, NUP88, CLTCL1, PJA1, TIMM8A, PARP6, LTBP4, YWHAH, ALG1, KPNA2, USP10, MCTS2, PCBP3, SUGP2, GSE1, KPNB1, IGFL4, TUBG2, KCNN4, ADAT1, PGS1, YIPF2, SMIM45, NOS2, RRN3, KLK5, ZNF74, TEDC2, UPF3B, MPP2, LRRC49, KLK7, DYM, PCDH19, ACOT8, SLC9A7, JSRP1, ZNF575, ZNF830, AKAP8, CDS2, RBFOX1, DOK6, HACD3, ZNF554, TRIM37, JKAMP, HS3ST3B1, PSMD12, GSPT2, UNC13A, METTL22, CPNE7, GNG7, GABRG3, FGF22, ZFP1, TSC22D3, ENTREP2, MGAT3, ZNF570, SYP, SNAP29, STEEP1, HAPSTR1, DHRS11, BAIAP2L2, SLC25A23, NOL4, SLC26A11, PDXP, ZC3H12B, SYN3, FBXL16, PARD6A, IDS
Column: elife-70779-fig8-data2.xlsx-Raw_enrichment_results-Unnamed_1599
Caption: of the adjusted p-value of each term. See also Figure 8—source data 1 and **Figure 8—source data 2**  Enrichment results of the genes in the consensus module (colored ‘turquoise’)

Genes (122): PCBP3, ZNF222, ARSG, TBKBP1, SPATA2L, HS3ST2, ZNF628, THAP10, MRM1, LIPG, SEPTIN6, MAP1S, CELF6, MCTS2, ZNF286A, ZNF57, XYLT2, ABAT, TBC1D24, KLHL34, TPX2, CACNA1F, GRIK1, TIMM29, KCNB1, KLF16, ZNF610, NALF2, NRSN2, NSMCE3, CHGB, NAP1L2, CTSA, RTTN, RFPL2, P2RX6, DIRAS1, ENDOV, RTN1, KPNA2, CDK16, NLK, ACSL4, APBA2, HAPLN4, BMERB1, CLIP3, DOK6, ZNF521, PJA1, RPAIN, TRMT2B, MAGED4B, NUMBL, SCARF2, KAT7, MAP2K1, TOM1, KIF3B, TUBG2, ATP2B3, KIAA0513, MAPRE2, AFF2, PIP4P1, MINAR1, TUBB4A, PRSS8, TMEM185A, FBXO27, ANKRD54, SKA1, XRCC1, ZWILCH, MIEF1, KATNB1, SHFL, GNG13, MYPOP, GRIN2A, PSMD3, SMG8, SEPTIN5, AP1M1, SLC9A6, TMEM255A, ZIK1, PIGS, NIP7, ZNF540, BTBD2, UBXN6, PRMT1, TUBA8, YWHAB, ARMC6, LIG3, TMEM184B, ARMCX3, ADAT1, CAMSAP3, TIMP2, LARGE1, VAT1L, SLC35E4, SEPTIN3, CCR10, CRHR1, GFOD2, GABRG3, C16orf95, LINGO3, CDR2, LSM12, COL6A1, PNMA8B, PALM, METTL22, ZNF556, KLK10, TUBB3, RNF113A
Column: elife-70779-fig8-data2.xlsx-Raw_enrichment_results-Unnamed_1600
Caption: of the adjusted p-value of each term. See also Figure 8—source data 1 and **Figure 8—source data 2**  Enrichment results of the genes in the consensus module (colored ‘turquoise’)

Genes (118): ANGPTL6, IRGQ, MYO5B, PITPNM3, SSTR2, USP31, ZNF219, TPX2, TCF20, TMEM191B, UPF3B, ARSG, INO80C, MISP, G6PC3, TMSB15A, TMEM97, TTC19, C1GALT1C1, GDPD1, IGLON5, GNB1L, C20orf203, KLHL22, ARNT2, CPT1C, HSFX1, HS3ST2, TERF2, FGF13, CDYL2, PDZD4, FTCD, ARIH1, YJEFN3, CANT1, ATP6V0C, JOSD1, SEMA6B, EGLN2, TRIB3, CCR10, EIF3L, AP3D1, ZMYM3, SPPL2C, ZNF223, PAK3, PPP1R3F, ENTREP2, LRFN1, TMPRSS9, EPN3, PTGIS, TNFSF9, UBE2L3, PRR36, FANCA, THOP1, GOLGA8H, NR2E3, CCDC106, NOVA2, RAD51D, THAP11, FBXO31, USB1, ATF7IP2, ZNF335, CACNA1H, HAPLN4, ACACA, MSL1, CALM3, XKR7, CSNK1G2, ABCC1, GSE1, ZWILCH, DCC, CNTNAP1, ZNF382, APBA2, RTTN, DEF8, GRIA3, RASD2, IDS, TRMT6, LCTL, TOM1, OSBP2, MRPL10, ITGA3, TAF4B, ZNF134, TIAM1, MBTPS2, TMEM186, SMARCA4, EPS15L1, ARMCX1, RPTOR, CHIC1, ALDOC, PRSS36, TOMM34, ZNF28, SIX4, CBLN2, ADSL, FAM156A, NALF2, TMEM185A, ZNF77, KCNN1, USP11, VAT1L
Column: elife-70779-fig8-data2.xlsx-Raw_enrichment_results-Unnamed_1601
Caption: of the adjusted p-value of each term. See also Figure 8—source data 1 and **Figure 8—source data 2**  Enrichment results of the genes in the consensus module (colored ‘turquoise’)

Genes (117): VMA12, ZNF285, TM6SF2, RASD2, NOB1, B4GALT5, ZNF554, RHOXF1, SPC24, MAST3, TADA2A, EPN1, YPEL2, AP2A1, ATP6AP1, AAGAB, NSMCE3, OTUD7A, CACNA1G, RAPGEFL1, RRP7A, BTBD2, SLC12A5, PNMA8C, HSFX1, TLE6, SPATC1L, TM9SF4, CD99L2, CILP2, SUPT16H, ARMCX5, FAM222B, GNG7, BMP2, ZGLP1, KCNN4, HROB, SLC39A6, MIS18A, NOMO3, SLC35E1, PVALB, PDPK1, PTCHD1, MCHR1, CBLN2, DRG1, EDC4, CNTNAP1, PTGES3L, C16orf95, XIAP, TIMM50, RTL10, BBS4, MCOLN1, NONO, PYDC1, SLC16A8, TIPE1, NETO1, KCTD1, SLC38A6, NLE1, ZNF567, BAIAP2, CENPV, ZNF468, SLC16A2, PDK2, JPH3, TGFBR3L, KLHL13, CSNK2A1, DGCR6, SP6, SENP8, SIPA1L3, KCNS1, SYN1, CDYL2, COG1, CENPN, RBFOX3, B9D2, PCNT, USP27X, SSTR2, YPEL1, MBD2, CEMIP, USP31, JSRP1, EARS2, PLPPR3, TEKT5, SPIRE2, NPTXR, TMEM185A, MAPT, SKA1, AFF2, ARMCX2, GRIA3, PMM2, DACT3, TLE5, ENTREP2, TPSB2, PI4KA, DNMT3B, KIAA0753, VSIG10L, MMP15, ZNF154, TSPYL2
Column: elife-70779-fig8-data2.xlsx-Raw_enrichment_results-Unnamed_1602
Caption: of the adjusted p-value of each term. See also Figure 8—source data 1 and **Figure 8—source data 2**  Enrichment results of the genes in the consensus module (colored ‘turquoise’)

Genes (120): PARP6, NUDT10, STRN4, RAB37, PNMA8B, XIAP, TINCR, RAB27B, ZNF671, CA10, DHX40, PTGR3, PNPO, NSMCE3, TMX4, MAPK1, YJEFN3, DGCR2, ELK1, TLE5, FBXO31, ACOT9, ATF5, ZNF287, HAS1, LRRC37A, CMIP, SCRT2, LOC122526780, LINGO3, CDH2, WFDC2, TMEM184B, COG1, NPIPA7, NETO1, ZCCHC12, PIK3R2, MOCOS, RUNDC1, PVALEF, TCEAL1, BEX5, ZNF556, UBFD1, C15orf61, IQSEC2, DCC, RLIM, USP7, SLC25A17, EXOSC6, ZSCAN5B, PACSIN2, EARS2, CHRNA7, ZNF829, NHSL2, SAMD14, NECAB3, GDI1, MED26, GOLGA8H, KCTD17, RAB3D, FOXRED2, ZNF229, ZG16B, ASB16, CDH22, BECN1, TVP23A, AZU1, HSFX1, C1GALT1C1, TANGO2, CFAP20, AP2B1, URB1, CDC50B, TLNRD1, JSRP1, FLOT2, RAB2B, SNAP29, DUSP14, ZNF843, TCF25, TMEM185A, PCNT, AP3D1, ZNF582, DCAF12L2, SELENOV, ATP1A3, SNAPC2, GABRQ, SPATA2, CBX8, FDX2, ZNF222, HCN4, IL17RA, PBX4, MAMLD1, CBX6, WIPF2, DIRAS1, KIF3B, EIF4ENIF1, UBE2I, GNA11, ZNF845, KLHDC4, CLEC4G, SARM1, DBNDD1, DPF1, CENPN, DDX28
Column: elife-70779-fig8-data2.xlsx-Raw_enrichment_results-Unnamed_1603
Caption: of the adjusted p-value of each term. See also Figure 8—source data 1 and **Figure 8—source data 2**  Enrichment results of the genes in the consensus module (colored ‘turquoise’)

Genes (115): ADNP, STARD5, CTXN1, MTHFD1, TMUB2, FHOD3, TOM1L1, MAP1LC3A, FSCN2, RAB37, ZSCAN1, DCTN5, PTGES3L, PPM1F, ELFN2, LRRC37A2, B4GALT6, PGBD4, ARMCX5, FKRP, CLEC16A, PPP1R9B, MBD2, EIF2S3, NUDT11, NSDHL, ACOT8, ZNF14, ZNF180, CDC6, RSPO4, UBL4A, TMEM38A, LINGO3, TMPRSS9, CMIP, JPH3, CELF5, ST13, PLPPR2, WDR7, SMARCA1, CCDC144A, CDKN2D, PVR, CBX4, ZNF569, CELF6, ZNF649, DYRK1B, KCNJ4, CITED1, CDH13, HAPSTR1, DHRS13, CTU2, SPINT2, ZNF630, CALM3, DOC2B, RAB9B, TBC1D3L, THOP1, NFE2L1, ZSCAN5A, PISD, CSNK2A2, MED31, PEX26, GALR1, FADS6, P2RX6, FGD1, PLCB1, GRIA3, GRIK5, C20orf203, MCAT, SULF2, VAT1, ESRP2, CD99L2, MAP2K5, UBFD1, MC1R, ZNF74, TOX4, RUSF1, ZNF331, CILP2, GNA11, CACNG2, TCP10L, OTUD7A, RAB3A, MED16, FLYWCH1, CLTCL1, ZFP28, BAIAP3, CBX7, PRR36, CLTC, AARS1, PGRMC1, CHRNA7, ZNF57, PTGR3, RASL10B, NPTN, ZNF473, PRR14L, PRRG3, NEXMIF, SAFB
Column: elife-70779-fig8-data2.xlsx-Raw_enrichment_results-Unnamed_1604
Caption: of the adjusted p-value of each term. See also Figure 8—source data 1 and **Figure 8—source data 2**  Enrichment results of the genes in the consensus module (colored ‘turquoise’)

Genes (119): CHRNA7, CATSPERG, NSDHL, MEX3B, XIAP, GNG7, NPAS1, PDK3, PSMC4, RUNDC1, PDE4C, ZNF682, JOSD1, SLC12A6, GINS3, CD276, TMEM74B, KREMEN2, FZR1, ARHGDIA, XPNPEP2, HLF, STRN4, ELAVL3, KLHDC4, PHOSPHO1, GGT7, NECAB3, YWHAH, MGAT3, KRABD5, TMPRSS9, DCTN5, PVALB, GRIN2A, REM2, MOCS3, KCNG2, MYADM, NBR1, ZNF582, DNMT3B, TBC1D16, GPRASP1, CHP2, RAB27B, GABRA3, NECAB2, ZNF470, SEZ6, SIN3B, DEDD2, TTLL12, MAGED4B, GGNBP2, PNMA3, KRT222, C17orf100, CDT1, ZSCAN18, TUBA8, KCTD2, FADS6, G6PD, TOMM40, UNC119, PPP2R1A, ST3GAL2, SCARF2, CDH13, KCNC3, UNKL, NSF, PABPC1L2B, ZNF570, HSD11B1L, CELF5, FTSJ1, SLC7A4, ARIH1, TUBB3, PAK5, CARM1, ELAVL1, ZDHHC15, TGFBR3L, PBX4, ZSWIM3, ZCCHC18, ST8SIA3, CLPTM1, SKOR1, PLA2G15, ASXL3, PDXP, MAGED2, STEEP1, ZNF554, GALR1, ZNF77, DNAJC28, SCG5, ATXN7L3, ZBTB25, SEPTIN5, DEPDC5, GDE1, R3HDM4, PTRH2, RMI2, XYLT2, CELF4, RPH3AL, PLD6, UTP14A, GPR179, KCNB1, ZNF615, L3MBTL2
Column: elife-70779-fig8-data2.xlsx-Raw_enrichment_results-Unnamed_1605
Caption: of the adjusted p-value of each term. See also Figure 8—source data 1 and **Figure 8—source data 2**  Enrichment results of the genes in the consensus module (colored ‘turquoise’)

Genes (122): RBM23, MMD, MEIS3, TMEM191B, FLCN, PTGIS, PRKCB, KCNG1, KCTD2, ZNF329, DHRS11, ASGR1, ZNF14, YIPF2, DGCR6, ZNF667, GIT1, RNF128, FZR1, LIAT1, SNN, ANKEF1, ZNF653, NKRF, TP53TG3D, SOCS7, ARL4D, BBC3, IL34, ANKRD54, KISS1R, AKAP5, PIGS, PABPC1L2A, IKBKG, LONP1, PORCN, VAT1, BBS4, CHRM5, PRKCG, DEF8, ATF7IP2, KRT23, MAGEE2, GPR173, CHP2, CACNA1G, ADAMTS10, KCNG2, SGSH, GSS, TMEM191C, REX1BD, DIRAS1, SLC66A2, KCTD17, MFSD12, NPTXR, ARK2N, KLHL22, YWHAH, MPPED1, CORO2B, NEDD4L, RUNDC3A, SNPH, SLC7A6, NECAB3, CLPTM1, MAFG, RFPL2, ZC3H7B, GART, LRRC4B, WNT3, TRO, EFL1, SMIM17, CTU2, TAB3, PKMYT1, SLC25A14, THUMPD1, SNAPC2, ZNF280B, ZNF546, PNMA6A, GGN, ZNF540, NECAB2, ARMC7, GPRASP2, CBFA2T3, WDR7, ZNF610, NXPH3, UTP14A, CLCN7, NSDHL, FKRP, PNMA3, GNB1L, ZNF526, ZNF626, LPCAT4, TENM1, OCEL1, NDRG4, GNG7, FMN1, GEMIN7, APPBP2, MBTPS1, TLE6, ZNF556, MAP1LC3A, NOL4, PPP2R1A, INSYN1, MIEF1, CTSA
Column: elife-70779-fig8-data2.xlsx-Raw_enrichment_results-Unnamed_1606
Caption: of the adjusted p-value of each term. See also Figure 8—source data 1 and **Figure 8—source data 2**  Enrichment results of the genes in the consensus module (colored ‘turquoise’)

Paper: PMC9005191 (part 124 of 167)
